Paper: PMC9997088
Gene lists read by software from the paper's tables and supplementary files (Rummagene). Names were converted to human gene symbols, whatever the organism studied; row order is not kept.

Column: mmc1.docx-0-Antibody
Caption: Multimedia component 1
Genes (9): ANPEP, AQP4, CD68, CDH5, GFAP, MRC1, PECAM1, PODXL, SMN1
